Gene lists read by software from the paper's tables and supplementary files (Rummagene). Names were converted to human gene symbols, whatever the organism studied; row order is not kept.

Genes (5): BAG6 C6 DIO3 ENPP3 PRB3
Column: mmc2.xlsx-pairwise_RMSD-IL6-binding_repebodies
Caption: Supplementary data 2

Paper: PMC9118127
